Paper: PMC12513389
Source: Rummagene, which extracts columns of genes from supplementary tables. Genes are given as human symbols even where the study used another organism, and not in the table's order.

Column: ijn-20-12177.nxml-Table_1-Target
Genes (7): AR BRAF BRD9 BTK EGFR IRAK4 STAT3
